Paper: PMC6113386
Gene lists read by software from the paper's tables and supplementary files (Rummagene). Names were converted to human gene symbols, whatever the organism studied; row order is not kept.

Column: Table_1.XLSX-Munka1-Invitae_https_www_invitae_com_en_physician_tests_03351
Caption: Another important note to this case is the necessity of remembering NKX2-**1**  Genes represented on commercial dystonia panels  Click here for additional data file
Genes (21): ANO3, ATP1A3, CIZ1, DRD2, GCH1, GNAL, HPCA, KCTD17, PNKD, PRKN, PRKRA, PRRT2, SGCE, SLC2A1, SLC6A3, SPR, TH, THAP1, TOR1A, TOR1AIP1, TUBB4A

Column: Table_1.XLSX-Munka1-Blueprint_Genetics_https_blueprintgenetics_com_tests_panels_neurology_dystonia-panel
Caption: Another important note to this case is the necessity of remembering NKX2-**1**  Genes represented on commercial dystonia panels  Click here for additional data file
Genes (19): ADCY5, ANO3, ATP1A3, DCAF17, FA2H, GCH1, GNAL, KMT2B, PDGFB, PDGFRB, PNKD, PRKRA, PRRT2, SGCE, SLC2A1, SPR, TH, THAP1, TOR1A

Column: Table_1.XLSX-Munka1-MGZ_Medical_Genetic_Center_https_www_mgz-muenchen_com_multi-gene-panels_panel_dystonia-dyskinesia-comprehensive-panel-37-genes_html
Caption: Another important note to this case is the necessity of remembering NKX2-**1**  Genes represented on commercial dystonia panels  Click here for additional data file
Genes (37): ACY1, ADCY5, ANO3, ATM, ATP13A2, ATP1A3, CACNA1B, CIZ1, COL6A3, DLAT, GCDH, GCH1, GNAL, HPCA, KCNMA1, KCTD17, MR1, PDHA1, PDHX, PLA2G6, PNKD, PRKRA, PRRT2, RELN, SCN8A, SGCE, SLC16A2, SLC2A1, SLC30A10, SLC6A3, SPR, SUCLA2, TAF1, TH, THAP1, TOR1A, TUBB4A

Column: Table_1.XLSX-Munka1-MNG_Laboratories_https_mnglabs_com_individual-test-page_q_1274
Caption: Another important note to this case is the necessity of remembering NKX2-**1**  Genes represented on commercial dystonia panels  Click here for additional data file
Genes (191): AARS1, AARS2, ABCD1, ACOX1, ACTB, ADAR, ADCY5, ADD3, ADH1C, AFG3L2, ALDH6A1, ALS2, AP1S2, AP3B2, AP3D1, AP4B1, APTX, ARSA, ARX, ATM, ATP13A2, ATP1A2, ATP1A3, ATP7B, ATXN2, ATXN3, AUH, B4GALNT1, BCL11B, BCS1L, BICD2, BSCL2, C19orf12, CACNA1A, CACNA1B, CARS2, CHMP2B, CIT, COASY, COL4A1, COL6A3, COQ9, COX10, COX15, CP, CYP27A1, DCAF17, DDC, DLAT, DLD, DNAJC12, DNAJC6, DPYS, DRD5, DYNC1H1, EARS2, ECHS1, ERCC6, ERCC8, FA2H, FASTKD2, FBXL4, FBXO7, FOXG1, FOXRED1, FRRS1L, FTL, GAMT, GBA1, GCDH, GCH1, GJA1, GJC2, GLB1, GM2A, GNAO1, GRIK2, GTF2H5, HNRNPH2, HPRT1, HTRA2, HTT, IFIH1, KCNMA1, KCNQ2, KMT2B, L2HGDH, MAPT, MARS2, MAT1A, MCOLN1, MDH2, MECP2, MECR, MICU1, MMADHC, MPV17, MRE11, MTO1, NDUFA10, NDUFA12, NDUFA2, NDUFA9, NDUFAF2, NDUFAF6, NDUFS3, NDUFS4, NDUFS7, NDUFS8, NPC1, NPC2, OCLN, PAH, PANK2, PDGFB, PDGFRB, PDHA1, PDHX, PINK1, PLA2G6, PLEKHG2, PLP1, PNKD, PNKP, PNPT1, POLR3A, PPP2R2B, PRKCG, PRKN, PRKRA, PRRT2, PSEN1, PSMB8, PTEN, PTS, QDPR, RLIM, RNASEH1, RNASEH2A, RNASEH2B, RNASEH2C, SAMHD1, SCP2, SDHA, SDHAF1, SDHD, SERAC1, SETX, SGCE, SLC19A3, SLC20A2, SLC2A1, SLC30A10, SLC39A14, SLC46A1, SLC6A3, SLC6A8, SNCA, SPR, SQSTM1, SUCLA2, SUOX, SURF1, SYNJ1, TAF1, TBC1D24, TBP, TELO2, TH, THAP1, TIMM8A, TOR1A, TPI1, TPK1, TREM2, TREX1, TSEN2, TSFM, TTC19, TUBB4A, TYROBP, UBA5, UBQLN2, UQCRQ, VAC14, VAMP1, VCP, VPS37A, WDR45, ZC4H2, ZNF592

Column: Table_1.XLSX-Munka1-University_of_Chicago_Genetic_Services_Laboratories_-_http_dnatesting_uchicago_edu_tests_dystonia-exome-panel
Caption: Another important note to this case is the necessity of remembering NKX2-**1**  Genes represented on commercial dystonia panels  Click here for additional data file
Genes (172): AARS1, AARS2, ACER3, ACY1, ADAR, ADCY5, AFG3L2, ALS2, ANO3, APTX, ARSA, ARX, ATM, ATP13A2, ATP1A2, ATP1A3, ATP7B, AUH, BCAP31, BCS1L, BSCL2, C19orf12, CBS, CLN3, CLN5, CLN6, CLN8, CLPB, COASY, COL4A1, COQ8A, COX10, COX15, COX20, CP, CSF1R, CTSD, CTSF, CYP27A1, DCAF17, DDC, DLAT, DNAJC12, DNAJC5, DNAJC6, EARS2, ECHS1, FA2H, FBXO7, FOXG1, FOXRED1, FTL, FUCA1, GAMT, GCDH, GCH1, GLB1, GM2A, GNAL, GNAO1, GNB1, GRN, HACE1, HEPACAM, HEXA, HIVEP2, HPCA, HPRT1, HTRA2, IFIH1, KCTD17, KMT2B, L2HGDH, LIPT1, LRPPRC, MCEE, MDH2, MECP2, MECR, MFSD8, MICU1, MLC1, MMAA, MMAB, MMADHC, MMUT, NDUFA10, NDUFA12, NDUFA2, NDUFA9, NDUFAF2, NDUFAF5, NDUFAF6, NDUFS1, NDUFS2, NDUFS3, NDUFS4, NDUFS7, NDUFS8, NDUFV1, NKX2-1, NPC1, NPC2, NUP62, PANK2, PARK7, PDGFB, PDGFRB, PDHA1, PDHX, PINK1, PLA2G6, PLP1, PNKD, PNKP, POLG, PPT1, PRKN, PRKRA, PRRT2, PSEN1, PTS, QDPR, RNASEH2A, RNASEH2B, RNASEH2C, SAMHD1, SCN1A, SCN8A, SCP2, SDHA, SDHAF1, SERAC1, SGCE, SLC16A2, SLC19A3, SLC20A2, SLC2A1, SLC30A10, SLC39A14, SLC6A3, SLC6A8, SPR, SQSTM1, STXBP1, SUCLA2, SUOX, SURF1, SYNJ1, TACO1, TAF1, TBC1D24, TBCD, TH, THAP1, TIMM8A, TOR1A, TOR1AIP1, TPI1, TPK1, TPP1, TREX1, TTC19, TUBB4A, UQCRQ, VAC14, VPS13A, VPS35, WARS2, WDR45, XK, XPR1
